Source: Rummagene, which extracts columns of genes from supplementary tables. Genes are given as human symbols even where the study used another organism, and not in the table's order.

Genes (8): ATP5PF, F10, F2, F3, F5, F7, F8, F9
Column: ijn-20-15655.nxml-Table_1-Formulation; ijn-20-15655.nxml-Table_2-Formulations; ijn-20-15655.nxml-Table_3-Sample

Paper: PMC12744692
